Gene lists read by software from the paper's tables and supplementary files (Rummagene). Names were converted to human gene symbols, whatever the organism studied; row order is not kept.

Genes (5): ACSL4, CTNNB1, B2M, LGR5, SCD
Column: pone.0219944.s008.docx-0-ACSL1
Caption: VeriQuest Fast SYBR Green qPCR Master Mix (2X) (Isogen). Primers used were listed in **S1 Table**  Primers´ sequences (Invivogen) used for quantitative real-time PCR.(DOCX)  Click here for additional data file

Paper: PMC6655698
